Paper: PMC12818649
Gene lists read by software from the paper's tables and supplementary files (Rummagene). Names were converted to human gene symbols, whatever the organism studied; row order is not kept.

Column: pone.0340578.s004.xlsx-sheet1-symbol
Genes (32): AIF1, BTG2, CAV1, CCNG1, CD27, CD34, CD38, CTSH, DDR2, ENO1, GATA2, HERPUD1, HSP90AB1, HSP90B1, HSPA5, HSPB1, IL1B, ITGB1, JUN, MYC, MYDGF, NPM1, PIM2, RPS3A, RPS6, SELENOS, SLC40A1, SOX4, TMBIM6, TSC22D1, WNT3A, XBP1

Column: pone.0340578.s005.xlsx-sheet1-symbol
Genes (380): ABCC1, ABHD12, ACE2, ACOD1, ACP5, ADA, ADAM8, ADAMTS12, ADIPOQ, ADORA1, ADORA2A, ADORA2B, AGER, AGTR1, AGXT, AHR, AHSG, AIM2, AKNA, ALOX15, ALOX5, ALOX5AP, ANXA1, AOAH, APCS, APOA1, APOE, APP, AREL1, ARMH4, ASH1L, ATM, BCL6, BCR, BIRC2, BIRC3, BRD4, BTK, C1QTNF12, C1QTNF3, C2CD4A, C2CD4B, C3, CAMK2N1, CARD16, CASP1, CASP4, CCL1, CCL24, CCL3, CCL5, CCM2, CCN3, CCN4, CCR2, CCR7, CD200, CD200R1, CD200R1L, CD28, CD47, CD81, CDH5, CEBPA, CEBPB, CELF1, CHRNA7, CLOCK, CMA1, CREB3L3, CST7, CTSC, CX3CL1, CXCL17, CYLD, CYP19A1, DAGLA, DAGLB, DDTL, DEFB114, DHX9, DNASE1, DNASE1L3, DROSHA, DUOXA1, DUOXA2, DUSP10, EDNRB, EHHADH, ELANE, ELF4, ENPP3, ESR1, ETS1, EXTL3, F12, FABP4, FANCA, FANCD2, FBXL2, FCGR1A, FCGR2B, FEM1C, FFAR2, FFAR3, FFAR4, FGR, FNDC4, FOXF1, FOXP1, FOXP3, FPR2, FURIN, FUT7, FXR1, FYN, GATA3, GBA1, GGT1, GHRL, GHSR, GIT1, GPER1, GPR17, GPR31, GPR4, GPRC5B, GPS2, GPSM3, GPX1, GRN, GSDMD, GSTP1, HAMP, HCK, HLA-DRB1, HLA-E, HYAL2, IDO1, IER3, IFI35, IFNG, IGF1, IGF2BP1, IL10, IL10RA, IL12B, IL13, IL15, IL16, IL17F, IL17RA, IL18, IL1B, IL1R1, IL2, IL20, IL20RB, IL21, IL22, IL22RA1, IL22RA2, IL23A, IL2RA, IL33, IL33R, IL36R, IL37, IL4, IL6, IL6ST, INS, IRF3, IRGM, ISL1, JAK2, KARS1, KLF4, KLKB1, KRT1, LACC1, LDLR, LETMD1, LGALS1, LGALS3, LILRA5, LPCAT3, LPL, LRFN5, LRRC19, LRRK2, LTA, LYN, MACIR, MAPK13, MAPK14, MAPK7, MCPH1, MDK, MEFV, METRNL, MFHAS1, MGLL, MGST2, MIA3, MKRN2, MMP26, MMP3, MMP8, MMP9, MVK, MYD88, MYO1C, NAIP, NAPEPLD, NCF1, NDFIP1, NFKB1, NFKBIA, NFKBIZ, NINJ1, NKG7, NLRC3, NLRC4, NLRP1, NLRP10, NLRP11, NLRP12, NLRP13, NLRP14, NLRP2, NLRP3, NLRP4, NLRP5, NLRP6, NLRP7, NLRP8, NLRP9, NLRX1, NOD2, NPY5R, NR1D1, NR1D2, NR1H3, NR1H4, NT5E, NUPR1, OSMR, OTULIN, PARK7, PBK, PCDHA4, PDCD4, PDE2A, PGAP1, PGLYRP1, PGLYRP2, PIK3AP1, PIK3CG, PLA2G10, PLA2G2A, PLA2G2D, PLA2G3, PLA2G7, PLCG1, PLCG2, PLK2, PMPCB, PPARA, PPARD, PPARG, PPP1R9B, PRKCD, PROC, PSMA1, PSMA6, PSMB4, PTGER3, PTGER4, PTGES, PTGIS, PTGS2, PTPN2, PTPN6, PTPRC, PYCARD, PYDC2, RABGEF1, RB1, REG3A, RELA, RHBDD3, RHBDF2, RICTOR, RIPK1, RNF2, RORA, RPS19, S100A12, S100A8, S100A9, SAA1, SBNO2, SCGB1A1, SELE, SELENOS, SEMA7A, SERPINE1, SETD4, SETD6, SHARPIN, SHPK, SIGLEC10, SIRPA, SLAMF8, SLC39A8, SMAD3, SMPDL3B, SNCA, SNX4, SNX6, SOCS3, SOCS5, SOD1, SOS1, SPATA2, SPHK1, SRC, STAT3, STAT5B, STING1, STK39, SUCNR1, SYK, SYT12, TAFA3, TEK, TGFB1, TIPE2, TLR2, TLR3, TLR4, TLR7, TLR9, TMSB4X, TNF, TNFAIP3, TNFAIP6, TNFRSF11A, TNFRSF1A, TNFRSF1B, TNFSF11, TNFSF18, TNFSF4, TNIP1, TNNC1, TRADD, TREM2, TREX1, TRIM45, TRIM65, TRPV4, TSLP, TTBK1, TYRO3, UFL1, USP18, UXT, VAMP2, VAMP3, VAMP7, VAMP8, VPS35, WFDC1, WNT5A, XCL1, XIAP, YES1, ZFP36, ZP3
